Paper: PMC12751081
Source: Rummagene, which extracts columns of genes from supplementary tables. Genes are given as human symbols even where the study used another organism, and not in the table's order.

Column: EBC-EBC20253037.nxml-Table_1-E3_ligase_name
Genes (15): CUL1, FBXO28, FBXW7, HACE1, HECTD3, HUWE1, ITCH, NEDD4, NEDD4L, RNF41, SMURF1, SPOP, TRIM21, UBE3C, UBR5
